Paper: PMC12635870
Source: Rummagene, which extracts columns of genes from supplementary tables. Genes are given as human symbols even where the study used another organism, and not in the table's order.

Column: ALZ-21-e70922.nxml-TABLE_2-rsID
Genes (6): ACBD3 CR1 APAF1 MIXL1 ZNRF4 CR1L

Column: ALZ-21-e70922.nxml-TABLE_3-Unnamed_0; ALZ-21-e70922-s001.xlsx-Supplemental_Table_17-Supplemental_Table_17_Differential_expression_between_smokers_and_non-smokers
Genes (5): IKBIP SLC25A3 ANKS1B TMPO APAF1

Column: ALZ-21-e70922-s001.xlsx-Supplemental_Table_3-Unnamed_6
Genes (10): RELB BLOC1S3 APOE CBLC APOC1 BCL3 TOMM40 BCAM NECTIN2 CEACAM16

Column: ALZ-21-e70922-s001.xlsx-Supplemental_Table_4-Unnamed_6
Genes (11): APOC1 CR1L APAF1 CR1 PPP1R37 TOMM40 BCL3 NKPD1 APOE BCAM NECTIN2

Column: ALZ-21-e70922-s001.xlsx-Supplemental_Table_6-Unnamed_6
Genes (9): APOC1 BLOC1S3 NECTIN2 BCAM TOMM40 APOE CBLC CEACAM16 BCL3

Column: ALZ-21-e70922-s001.xlsx-Supplemental_Table_8-Unnamed_6
Genes (11): APOE TRAPPC6A CR1L PPP1R37 BCAM APOC1 CR1 NECTIN2 TOMM40 NKPD1 BLOC1S3

Column: ALZ-21-e70922-s001.xlsx-Supplemental_Table_9-Unnamed_3
Genes (76): BCKDK KLF16 CLU SEC61G CLNK IL34 IDUA CASS4 JAZF1 MME APH1B SLC24A4 PLEKHA1 SPPL2A ACE SPDYE3 ADAM17 LILRB2 ABI3 TREM2 MS4A4A CTSH EED RBCK1 FOXF1 SPI1 BIN1 WDR81 SHARPIN ADAMTS1 TSPOAP1 EPHA1 APP WDR12 ABCA7 UNC5CL RASGEF1C SORT1 CD2AP DOC2A PTK2B SORL1 ICA1 BLNK WNT3 NCK2 RHOH TNIP1 MINDY2 SCIMP TREML2 UMAD1 CTSB MAF CR1 TMEM106B PLCG2 MYO15A FERMT2 SIGLEC11 INPP5D USP6NL SNX1 ANK3 TPCN1 GRN PRDM7 EPDR1 PRKD3 ABCA1 TSPAN14 HLA-DQA1 SLC2A4RG HS3ST5 COX7C ANKH

Column: ALZ-21-e70922-s001.xlsx-Supplemental_Table_12-Unnamed_6
Genes (7): SACK1B MIXL1 CEP192 FHIT CARD11 LIN9 ACBD3
